Gene lists read by software from the paper's tables and supplementary files (Rummagene). Names were converted to human gene symbols, whatever the organism studied; row order is not kept.

Genes (6): GPRC5D, CD38, TNFRSF17, SDC1, CD19, NCAM1
Column: 13045_2022_Article_1296.nxml--Target
Caption: antigen targets, normal tissue distribution, constructions and potential critical aspects are presented in Table **3**  Antigen expression, normal tissue distribution, constructions, and potential critical aspectsCD38BCMASLAMF7/CS1FcRL5GPRC5DCD138CD19CD56

Paper: PMC9171942
